Gene lists read by software from the paper's tables and supplementary files (Rummagene). Names were converted to human gene symbols, whatever the organism studied; row order is not kept.

Genes (34): KRT16 LIN7A MAP3K7 MED17 MED27 MMS19 MYO6 NCBP2 NCR1 NECAP2 NKX2-8 NOTCH1 NRL OPRM1 PBX3 PDCD6 PIM2 PLCE1 POU2F3 PPEF2 RAD51 RAD9A RBFOX2 RPS3A SLC2A4RG STARD3 TGIF1 TIAL1 TNFSF14 TP53 TP53AIP1 TRERF1 TSPYL2 WHR1
Column: pone.0123047.s004.xlsx-Table_S3_C5_BP_trt_5_-_trt_0-Unnamed_414
Caption: Romer Biological Process gene set analysis comparing 5 mg/kg morphine (trt5) to control (trt0).(XLSX)  Click here for additional data file

Genes (34): KRT17 LMAN1 MAPK14 MED21 MED6 MNAT1 MYO9B NCOA6 NDFIP1 NEFL NKX3-2 NOTCH2 NSD1 ORC2 PBX4 PDCD7 PINK1 PLP1 POU4F1 PPM1B RAD9A RBBP8 REG1A RPS4Y1 SMAD2 STK3 STMN1 THRA TMF1 TNFSF15 TP53AIP1 TP53BP2 TRIM22 UBB
Column: pone.0123047.s004.xlsx-Table_S3_C5_BP_trt_5_-_trt_0-Unnamed_415
Caption: Romer Biological Process gene set analysis comparing 5 mg/kg morphine (trt5) to control (trt0).(XLSX)  Click here for additional data file

Genes (34): KRT19 LMAN2L MAPK8IP2 MED6 MED7 MNX1 NAE1 NCOR1 NDFIP2 NF1 NLRC3 NOTCH4 NUFIP1 OSGIN1 PCDH18 PDE1B PKN1 PMP22 POU4F2 PPM1D RARB RECQL REG1B RPS5 SMAD3 STK36 STX5 THRAP3 TNF TNFSF18 TP53BP2 TP63 TRIM27 USH1C
Column: pone.0123047.s004.xlsx-Table_S3_C5_BP_trt_5_-_trt_0-Unnamed_416
Caption: Romer Biological Process gene set analysis comparing 5 mg/kg morphine (trt5) to control (trt0).(XLSX)  Click here for additional data file

Genes (33): IRAG2 KRT2 MARCO MEIS2 MIA3 MRE11 NBN NDUFA13 NFKBIE NLRP3 NOX4 NUP62 OSM PCSK9 PDIA2 PKN2 PNOC POU5F1 PPM1G RB1 RECQL4 REG3A RPS6KB2 SMAD4 STK38 SUN2 TIAL1 TNFRSF1A TNFSF8 TP63 TP73 TRIM28 USH1G
Column: pone.0123047.s004.xlsx-Table_S3_C5_BP_trt_5_-_trt_0-Unnamed_417
Caption: Romer Biological Process gene set analysis comparing 5 mg/kg morphine (trt5) to control (trt0).(XLSX)  Click here for additional data file

Genes (34): KRT31 LRP1B MARK4 MEN1 MIB2 MRPL12 NDFIP1 NDUFS3 NEUROD2 NFKBIL1 NME2 NPHP3 ORC2 OTUD7B PDPN PEA15 PKN3 POU3F4 POU6F2 PPM1M RBAK RECQL5 RERG RPS9 SMARCA1 STK38L SUPT16H TMF1 TNNI3 TNP1 TP73 TPD52L1 TSC22D3 USH2A
Column: pone.0123047.s004.xlsx-Table_S3_C5_BP_trt_5_-_trt_0-Unnamed_418
Caption: Romer Biological Process gene set analysis comparing 5 mg/kg morphine (trt5) to control (trt0).(XLSX)  Click here for additional data file

Genes (33): KRT32 LRP2 MAS1 METAP1 MIER1 MSTN NDFIP2 NDUFS4 NEUROG1 NLGN1 NMI NPM1 PA2G4 PDX1 PHB1 PLAT POU4F3 PPARA PPME1 RBBP8 RELA RHOG RRBP1 SMARCA2 STK4 SUPT4H1 TNFRSF1A TOP2A TP53 TPD52L1 TPT1 TWIST1 UTS2
Column: pone.0123047.s004.xlsx-Table_S3_C5_BP_trt_5_-_trt_0-Unnamed_419
Caption: Romer Biological Process gene set analysis comparing 5 mg/kg morphine (trt5) to control (trt0).(XLSX)  Click here for additional data file

Genes (33): KRT34 LRP3 MBIP MID1IP1 MRTFB MTF1 NDUFA13 NEK6 NFAT5 NLRP12 NOD2 NPPB PACSIN3 PAIP2 PF4 PHLDA2 PLK3 POU6F2 PPARD PPP1CA RBFOX2 REV1 RPS27 SAMD4A SMARCA5 STRADA SUV39H2 TP53 TP63 TPT1 TRADD TWIST2 VIP
Column: pone.0123047.s004.xlsx-Table_S3_C5_BP_trt_5_-_trt_0-Unnamed_420
Caption: Romer Biological Process gene set analysis comparing 5 mg/kg morphine (trt5) to control (trt0).(XLSX)  Click here for additional data file

Genes (34): KRT5 LRP8 MC1R MMS19 MRTFB MTIF2 NDUFS4 NF1 NFATC1 NLRP3 NOTCH2 NPR1 PAIP2 PAIP2B PHGDH PICK1 PLK4 PPARD PPARG PPP1R17 RBM14 RFC3 RPS4X SARS2 SMARCAL1 STRADB SYCP1 TP53BP2 TP73 TRADD TRAF3 TRAK1 UBE2V1 VWF
Column: pone.0123047.s004.xlsx-Table_S3_C5_BP_trt_5_-_trt_0-Unnamed_421
Caption: Romer Biological Process gene set analysis comparing 5 mg/kg morphine (trt5) to control (trt0).(XLSX)  Click here for additional data file

Genes (34): KRT6A LRPAP1 MC2R MLLT6 MNAT1 MTIF3 NEK11 NF2 NFATC2 NMUR1 NOTCH4 NR0B1 PAIP2B PATZ1 PIK3R2 PITPNM1 PLOD2 PPARGC1A PPP1R12B PPP2CA RBPJ RINT1 RUNX3 SCP2 SMARCB1 STUB1 SYCP3 TP63 TRAF3 TRAF7 TRAK1 TRIM24 UBN1 WAS
Column: pone.0123047.s004.xlsx-Table_S3_C5_BP_trt_5_-_trt_0-Unnamed_422
Caption: Romer Biological Process gene set analysis comparing 5 mg/kg morphine (trt5) to control (trt0).(XLSX)  Click here for additional data file

Genes (32): KRT6B LRPPRC MC3R MMS19 MRPL12 MTRF1 NEK6 NFAM1 NFATC3 NMUR2 NPAS2 NR0B2 PAWR PIM1 PITX2 PLOD3 PPARGC1B PPP2CB RELA RIPK2 S100A11 SDF2 SMARCC1 SUMO1 SYNE1 TP73 TRAF7 TRAIP TRAPPC2 TRIM27 UBP1 XCL1
Column: pone.0123047.s004.xlsx-Table_S3_C5_BP_trt_5_-_trt_0-Unnamed_423
Caption: Romer Biological Process gene set analysis comparing 5 mg/kg morphine (trt5) to control (trt0).(XLSX)  Click here for additional data file

Genes (33): KRT83 LTBP2 MC4R MNAT1 MST1R MXD4 NF1 NFATC2 NFATC4 NNT NPM1 NR1H2 PAX7 PAX8 PITX3 PLAGL1 PMVK PPP2R1A PRG3 REST RNF7 S100B SEPSECS SMARCC2 TAF1 TAF6L TPD52L1 TRAIP TRERF1 TRIAP1 TRIM28 UBTF XCR1
Column: pone.0123047.s004.xlsx-Table_S3_C5_BP_trt_5_-_trt_0-Unnamed_424
Caption: Romer Biological Process gene set analysis comparing 5 mg/kg morphine (trt5) to control (trt0).(XLSX)  Click here for additional data file

Genes (34): KRT85 LYST MC5R MNX1 MSTN MYBBP1A NF2 NFE2 NLRC4 NOP58 NR0B1 NR1I2 PBX1 PCBP4 PKD2 PLG PNP PPP2R2A PQBP1 PROK2 RFX3 RPA1 S1PR2 SERP1 SMARCD1 TAMM41 TAOK3 TPT1 TRIAP1 TRIM22 TRIM29 TSPO UHRF1 XRN2
Column: pone.0123047.s004.xlsx-Table_S3_C5_BP_trt_5_-_trt_0-Unnamed_425
Caption: Romer Biological Process gene set analysis comparing 5 mg/kg morphine (trt5) to control (trt0).(XLSX)  Click here for additional data file

Genes (34): CRIPTO KRT9 M6PR MCHR1 MRE11 MTCH1 MYC NFAM1 NFE2L1 NLRP12 NOX1 NR0B2 NR6A1 PBX3 PCGF6 PLAC1 PMAIP1 POFUT1 PPP2R3A PRDM1 PRPH2 RGMB RPAIN S1PR3 SFTPD SMARCD2 TAOK2 TRADD TRIM27 TRIP11 TSPO TXNDC5 UTF1 YWHAG
Column: pone.0123047.s004.xlsx-Table_S3_C5_BP_trt_5_-_trt_0-Unnamed_426
Caption: Romer Biological Process gene set analysis comparing 5 mg/kg morphine (trt5) to control (trt0).(XLSX)  Click here for additional data file

Genes (33): KRTAP5-9 MALT1 MDFI MRPL12 MUL1 MYCN NFATC1 NFE2L2 NME1 NPC1 NR1D2 NRG1 PBX4 PDCD4 PLCE1 PML POMGNT1 PPP2R3B PRDM4 PRR4 RIPPLY1 RPS6KA5 SCG2 SGMS1 SMARCD3 TESK2 TRAF3 TRIM28 TRIP13 TXNDC5 TXNL1 VEZF1 YWHAH
Column: pone.0123047.s004.xlsx-Table_S3_C5_BP_trt_5_-_trt_0-Unnamed_427
Caption: Romer Biological Process gene set analysis comparing 5 mg/kg morphine (trt5) to control (trt0).(XLSX)  Click here for additional data file

Genes (34): L1CAM MAP1S MDFIC MSTN MX1 MYF5 NFE2L3 NLK NME2 NPC1L1 NR1H2 NRIP1 PCBD2 PDS5B PLG POMT1 POU4F1 PREB PTGS1 PTPA RNF14 RTN4RL1 SCIN SGMS2 SMARCE1 TEP1 TGFB1 TRAF7 TRIP4 TSC22D3 TXNL1 UBE4B VHL ZNF675
Column: pone.0123047.s004.xlsx-Table_S3_C5_BP_trt_5_-_trt_0-Unnamed_428
Caption: Romer Biological Process gene set analysis comparing 5 mg/kg morphine (trt5) to control (trt0).(XLSX)  Click here for additional data file

Genes (34): LAMA2 MAPK8IP1 MERTK MTF1 MYC MYF6 NFIC NHERF4 NLRC3 NME3 NPC2 NR1I2 NSD1 PCGF6 PLOD1 POU6F2 PPARGC1A PPP2R5C PRIM1 PRKAR1A PTGS2 RNF4 RTN4RL2 SERPINF1 SIGIRR SNAI2 TERF2 TGFBR1 TRAIP TRPS1 TWIST1 UBE4B UNC13B VPS4B
Column: pone.0123047.s004.xlsx-Table_S3_C5_BP_trt_5_-_trt_0-Unnamed_429
Caption: Romer Biological Process gene set analysis comparing 5 mg/kg morphine (trt5) to control (trt0).(XLSX)  Click here for additional data file

Genes (34): LAMA3 MAPK8IP3 MIF MTIF2 MYD88 MYO6 NFIL3 NLRC4 NOD1 NPM1 NR2C2 NUAK2 PDCD4 PEA15 PML PPARD PPEF1 PPP4R2 PRIM2 PRPF6 PXK RORB RUVBL2 SERTAD1 SLC25A10 SNF8 TERF2IP TGM3 TRIAP1 TSC22D1 TWIST2 UNC13B UTP11 VPS72
Column: pone.0123047.s004.xlsx-Table_S3_C5_BP_trt_5_-_trt_0-Unnamed_430
Caption: Romer Biological Process gene set analysis comparing 5 mg/kg morphine (trt5) to control (trt0).(XLSX)  Click here for additional data file

Genes (34): LAMB1 MCM3AP MKNK2 MTIF3 MYO6 MYOD1 NFIX NLRP12 NOD2 NPTX1 NR2E3 NUP62 PEG10 PER1 POSTN PPEF2 PPP1R13B PPP5C PRKAR1A PSMC5 QPRT RPL6 S100A12 SESN1 SLC5A7 SNW1 TERT TIMM50 TWIST1 TWIST2 UBE2V1 UTP11 VCP XRCC6
Column: pone.0123047.s004.xlsx-Table_S3_C5_BP_trt_5_-_trt_0-Unnamed_431
Caption: Romer Biological Process gene set analysis comparing 5 mg/kg morphine (trt5) to control (trt0).(XLSX)  Click here for additional data file

Genes (33): LAMB3 MDFI MLN MTRF1 MZF1 NAA15 NFKB1 NMBR NOL8 NPY NR2F2 PER1 PEX14 POU1F1 PPM1B PPP1R15A PPP6C PRPF6 PTF1A RAB3A RPS6KA4 S100A7 SFN SNX6 SOD1 TENM1 TESK2 TLK1 TXNDC5 UBN1 VCP VDAC1 YY1
Column: pone.0123047.s004.xlsx-Table_S3_C5_BP_trt_5_-_trt_0-Unnamed_432
Caption: Romer Biological Process gene set analysis comparing 5 mg/kg morphine (trt5) to control (trt0).(XLSX)  Click here for additional data file

Genes (33): LAMC1 MFN2 MLNR MXD4 NAA15 NAA16 NFKB2 NMI NOP2 NR3C1 NRBP1 OPA1 PEX14 PFDN5 POU2F3 PPM1D PPP2CA PRDX4 PSMC5 PTGER3 RABGGTA RPS6KA5 S100A8 SFTPD SOD2 SPN TFAM TLK2 UBB UBP1 VDAC1 VEGFA ZBTB16
Column: pone.0123047.s004.xlsx-Table_S3_C5_BP_trt_5_-_trt_0-Unnamed_433
Caption: Romer Biological Process gene set analysis comparing 5 mg/kg morphine (trt5) to control (trt0).(XLSX)  Click here for additional data file

Genes (34): CAVIN1 LAMC2 MPL MYBBP1A NAA16 NAMPT NFRKB NMUR1 NOTCH2 NR5A1 NUDT4 OPRM1 PF4 PHB1 POU6F1 PPM1G PPP2R1A PRKAA1 PTF1A RABGGTB RREB1 S100A9 SIPA1 SLC75A1 SOX12 SPR TFB2M TNK1 UBTF UHRF1 UNC13B VEGFA WRN ZBTB32
Column: pone.0123047.s004.xlsx-Table_S3_C5_BP_trt_5_-_trt_0-Unnamed_434
Caption: Romer Biological Process gene set analysis comparing 5 mg/kg morphine (trt5) to control (trt0).(XLSX)  Click here for additional data file

Genes (34): LARGE1 MIPEP MPZL1 MYC NANOG NAP1L1 NFX1 NMUR2 NOTCH4 NR5A2 NUP107 ORC2 PHB1 PHF12 PPARD PPM1M PPT1 PRKAA2 PTGER3 PTTG1 RAPSN RSF1 S1PR3 SIRPG SOX18 ST6GALNAC6 THY1 TNK2 UHRF1 USF1 USH2A WRN XIAP ZBTB38
Column: pone.0123047.s004.xlsx-Table_S3_C5_BP_trt_5_-_trt_0-Unnamed_435
Caption: Romer Biological Process gene set analysis comparing 5 mg/kg morphine (trt5) to control (trt0).(XLSX)  Click here for additional data file

Genes (33): CAVIN1 CIAO3 LCK MON2 MS4A2 MYCN NCBP1 NFYA NOD1 NPAS2 NR6A1 NUP133 OSGIN1 PHF12 PHF21A PPME1 PPT1 PRDX2 PRKACB RARB RAX RUNX1 SCAP SKP2 SOX21 ST8SIA1 TIMM17A TNKS UTF1 UTP11 XIAP YARS1 ZEB1
Column: pone.0123047.s004.xlsx-Table_S3_C5_BP_trt_5_-_trt_0-Unnamed_436
Caption: Romer Biological Process gene set analysis comparing 5 mg/kg morphine (trt5) to control (trt0).(XLSX)  Click here for additional data file

Genes (33): LDB1 MRC1 MTNR1A MYF5 NBN NCBP2 NFYB NOD2 NPM2 NRF1 NUP160 OSM PHF21A PHF5A PPP1CA PRDX1 PRKAG1 PRKCA PTTG1 RB1 RBP3 RUNX2 SCARA3 SLAMF1 SOX30 ST8SIA2 TIMM17B TP53RK VCP VEZF1 YARS1 YWHAZ ZFHX3
Column: pone.0123047.s004.xlsx-Table_S3_C5_BP_trt_5_-_trt_0-Unnamed_437
Caption: Romer Biological Process gene set analysis comparing 5 mg/kg morphine (trt5) to control (trt0).(XLSX)  Click here for additional data file

Genes (32): LECT2 MAP3K20 MSR1 MTNR1B MYF6 NCBP1 NCK1 NFYC NOTCH2 NPTN NRG1 NUP205 OTUD7B PIAS4 PPP1R17 PRELP PRKCB PRKCE RARB RBAK RCAN1 RUVBL1 SCG2 SLC29A2 SP1 ST8SIA3 TIMM23 TPST1 VEGFA VHL YWHAZ ZBTB14
Column: pone.0123047.s004.xlsx-Table_S3_C5_BP_trt_5_-_trt_0-Unnamed_438
Caption: Romer Biological Process gene set analysis comparing 5 mg/kg morphine (trt5) to control (trt0).(XLSX)  Click here for additional data file

Genes (33): LGI1 MAP3K20 MTSS1 MTX2 MYO6 NCK1 NCK2 NHP2 NPY NRIP1 NUP214 PA2G4 PICK1 PIK3R2 PPP2CA PRKACG PRKCD PRKCZ RB1 RBBP8 RCVRN RXRA SELE SP100 SPDYA ST8SIA4 TIMM44 TPST2 VPS4B VPS72 VWC2 ZFPM2 ZNF346
Column: pone.0123047.s004.xlsx-Table_S3_C5_BP_trt_5_-_trt_0-Unnamed_439
Caption: Romer Biological Process gene set analysis comparing 5 mg/kg morphine (trt5) to control (trt0).(XLSX)  Click here for additional data file

Genes (33): LHB MUSK MXI1 MYOD1 NCK2 NCOA6 NKX2-5 NPY1R NRL NRP1 NUP98 PACSIN3 PIM1 PITX2 PPP2CB PRKCE PRL RBAK RBM14 RDH10 RYBP SELENOS SP2 SPEG ST8SIA5 TIMM50 TPTE VPS72 WRN YBX1 ZHX1 ZNF346 ZNF443
Column: pone.0123047.s004.xlsx-Table_S3_C5_BP_trt_5_-_trt_0-Unnamed_440
Caption: Romer Biological Process gene set analysis comparing 5 mg/kg morphine (trt5) to control (trt0).(XLSX)  Click here for additional data file

Genes (32): LHCGR MYBBP1A MZF1 NCK2 NCOA6 NCR1 NKX2-8 NPY2R NSD1 NUP42 PAIP2 PKHD1 PLAGL1 PPP2R1A PRKCG PROC PROK2 RBBP8 RBPJ RDH12 S100A11 SELENOP SP3 SPHK1 STT3A TINF2 TRAF6 XIAP XRCC6 YBX2 ZHX2 ZNF443
Column: pone.0123047.s004.xlsx-Table_S3_C5_BP_trt_5_-_trt_0-Unnamed_441
Caption: Romer Biological Process gene set analysis comparing 5 mg/kg morphine (trt5) to control (trt0).(XLSX)  Click here for additional data file

Genes (30): LHX1 MYH10 NAA15 NCSTN NDFIP1 NDUFA13 NKX3-2 NR4A3 NUDT2 NUFIP1 PAIP2B PLAGL1 PML PPP2R2A PRKCH PROK2 PROX1 RBM14 RDH5 REST SAP18 SERP1 SP4 SPOCK1 STT3B TLK1 TRAF7 YWHAG YY1 ZHX3
Column: pone.0123047.s004.xlsx-Table_S3_C5_BP_trt_5_-_trt_0-Unnamed_442
Caption: Romer Biological Process gene set analysis comparing 5 mg/kg morphine (trt5) to control (trt0).(XLSX)  Click here for additional data file

Genes (32): LHX3 MYH6 NAA16 NDFIP2 NDUFS4 NF1 NME2 NRTN NUFIP1 NUP62 OPA1 PAWR PLG POLR2K PPP2R3A PRKCI PRUNE2 PTCH1 RBPJ RDH8 RIPPLY1 SCAP SERPINE1 SPI1 SRA1 SULT1A2 TLK2 TRIB1 YWHAH ZBTB16 ZBTB32 ZMIZ2
Column: pone.0123047.s004.xlsx-Table_S3_C5_BP_trt_5_-_trt_0-Unnamed_443
Caption: Romer Biological Process gene set analysis comparing 5 mg/kg morphine (trt5) to control (trt0).(XLSX)  Click here for additional data file

Genes (32): LHX6 MYH7 NANOG NDUFA13 NECAB3 NFAM1 NMI NUDT4 NUP62 OPTN ORC2 PAX7 PML POLR2L PPP2R3B PRKCZ PSEN1 PTCH2 REN REST RNF14 SCRT1 SERPINH1 SPIB SSR1 TFCP2L1 TMED10 TRIB2 YWHAZ ZBTB32 ZBTB38 ZMYND11
Column: pone.0123047.s004.xlsx-Table_S3_C5_BP_trt_5_-_trt_0-Unnamed_444
Caption: Romer Biological Process gene set analysis comparing 5 mg/kg morphine (trt5) to control (trt0).(XLSX)  Click here for additional data file

Genes (32): CIAO3 LIG1 MAP3K20 MYH9 NDC1 NDUFS3 NEUROD2 NLK NOL3 NUP62 NUSAP1 ORAI1 PA2G4 PCBP4 POLR3C POU1F1 PRKD1 PSEN2 PTF1A PTPA RENBP RIPPLY1 RNF4 SESN1 SET SQSTM1 SST TGFB2 TRIM23 ZBTB38 ZEB1 ZNF136
Column: pone.0123047.s004.xlsx-Table_S3_C5_BP_trt_5_-_trt_0-Unnamed_445
Caption: Romer Biological Process gene set analysis comparing 5 mg/kg morphine (trt5) to control (trt0).(XLSX)  Click here for additional data file

Genes (32): LIG3 MYL6 NBN NDUFS4 NEUROG1 NLRP12 NOLC1 OPRD1 ORAI1 P2RX1 PARP1 PCGF6 POLR3G POU2F1 PPP2R5C PRKD3 PTEN PTH RGR RNF14 RORB SETX SIGIRR SRCAP SSTR1 TLR1 TMSB4Y TSC1 ZAP70 ZEB1 ZFHX3 ZNF143
Column: pone.0123047.s004.xlsx-Table_S3_C5_BP_trt_5_-_trt_0-Unnamed_446
Caption: Romer Biological Process gene set analysis comparing 5 mg/kg morphine (trt5) to control (trt0).(XLSX)  Click here for additional data file

Genes (32): LIMK1 MYL6B NCBP1 NEK6 NF2 NMBR NONO OPRK1 PACSIN3 PATZ1 PAX8 PDCD4 POU2F1 POU4F2 PPP4R2 PRKDC PTGER3 PTH1R RGS16 RNF4 RPL6 SFN SIN3A SREBF1 SSTR2 TLR3 TNNT2 TSG101 ZBTB14 ZBTB16 ZFHX3 ZNF146
Column: pone.0123047.s004.xlsx-Table_S3_C5_BP_trt_5_-_trt_0-Unnamed_447
Caption: Romer Biological Process gene set analysis comparing 5 mg/kg morphine (trt5) to control (trt0).(XLSX)  Click here for additional data file

Genes (31): LMO4 MYO1E NCK1 NF1 NFAM1 NMUR1 NOP14 OPRL1 PAWR PCBD2 PDIA3 PDS5B POU2F3 PPARD PPP5C PRKG1 PTH PTHLH RHO RORB RPS6KA4 SGK1 SIRT1 SREBF2 SSTR3 TLR4 TNP1 ZBTB14 ZFPM2 ZNF148 ZNF443
Column: pone.0123047.s004.xlsx-Table_S3_C5_BP_trt_5_-_trt_0-Unnamed_448
Caption: Romer Biological Process gene set analysis comparing 5 mg/kg morphine (trt5) to control (trt0).(XLSX)  Click here for additional data file

Genes (32): LMX1B MYO6 NCK2 NF2 NFATC1 NHERF4 NMUR2 NOP56 OPRM1 PAX1 PCBP4 PDLIM7 POU4F1 PPM1D PPP6C PRKG2 PTK2B PTPRC RIMS1 RPL6 RPS6KA5 SGK2 SIRT2 SSTR4 STAT2 TLR6 TNXB TSSK2 ZFPM2 ZMIZ2 ZNF157 ZNF675
Column: pone.0123047.s004.xlsx-Table_S3_C5_BP_trt_5_-_trt_0-Unnamed_449
Caption: Romer Biological Process gene set analysis comparing 5 mg/kg morphine (trt5) to control (trt0).(XLSX)  Click here for additional data file

Genes (31): LRCH4 MYO9B NCOA6 NFAM1 NFATC2 NOP58 NOTCH1 OTUD7B PAX2 PCSK9 PDPN PEA15 POU4F2 PPM1G PRDX4 PRKX PTPN6 RAB3D RIT2 RPS6KA4 RREB1 SGK3 SIRT4 SSTR5 STAT3 TLR7 TOMM22 TSSK3 ZHX1 ZMYND11 ZNF174
Column: pone.0123047.s004.xlsx-Table_S3_C5_BP_trt_5_-_trt_0-Unnamed_450
Caption: Romer Biological Process gene set analysis comparing 5 mg/kg morphine (trt5) to control (trt0).(XLSX)  Click here for additional data file

Genes (30): IRAG2 NAGPA NDUFA13 NFATC2 NFATC3 NOTCH2 NPBWR1 OXSR1 PAX3 PDCD5 PEA15 PEG10 POU5F1 PPP1R13B PRKAA1 PTPRC RAG1 RLBP1 RPS6KA5 RRN3 SIGIRR SIRT5 STAMBP STK36 TLR8 TOMM34 TSSK4 ZHX2 ZNF136 ZNF177
Column: pone.0123047.s004.xlsx-Table_S3_C5_BP_trt_5_-_trt_0-Unnamed_451
Caption: Romer Biological Process gene set analysis comparing 5 mg/kg morphine (trt5) to control (trt0).(XLSX)  Click here for additional data file

Genes (31): LRRC4C NAPA NDUFS4 NFE2 NLRC4 NOTCH4 NPBWR2 P2RY1 PAX5 PDCD6 PER1 PEX1 POU6F2 PPP1R15A PRKAA2 PRMT1 PYCARD RASA1 ROM1 RREB1 RSF1 SLA2 SMAD3 STIL SUB1 TLR9 TOP2A TSSK6 ZHX3 ZNF143 ZNF189
Column: pone.0123047.s004.xlsx-Table_S3_C5_BP_trt_5_-_trt_0-Unnamed_452
Caption: Romer Biological Process gene set analysis comparing 5 mg/kg morphine (trt5) to control (trt0).(XLSX)  Click here for additional data file

Genes (31): LSAMP NAPG NECAB3 NFKB2 NLRP12 NOVA1 NPFF P2RY11 PAX8 PDCD7 PEX10 PEX14 PPARD PPP1R9B PRKACB PRMT2 RAB3D RASGRP4 RP1 RRN3 RUNX1 SLC2A4RG SMAD4 SUDS3 SYK TM4SF4 TP53 TTN ZMIZ2 ZNF148 ZNF202
Column: pone.0123047.s004.xlsx-Table_S3_C5_BP_trt_5_-_trt_0-Unnamed_453
Caption: Romer Biological Process gene set analysis comparing 5 mg/kg morphine (trt5) to control (trt0).(XLSX)  Click here for additional data file

Genes (31): LSR NCBP2 NEUROD2 NFX1 NLRP2 NPAS2 NPFFR2 P2RY2 PBX1 PDF PEX12 PF4 PPARG PPP2R3B PRKAG1 PRMT5 RACGAP1 RBP2 RP2 RSF1 RUNX3 SMAD2 SMAD7 SUFU TACSTD2 TM4SF5 TPD52L1 TWF1 ZBTB18 ZMYND11 ZNF157
Column: pone.0123047.s004.xlsx-Table_S3_C5_BP_trt_5_-_trt_0-Unnamed_454
Caption: Romer Biological Process gene set analysis comparing 5 mg/kg morphine (trt5) to control (trt0).(XLSX)  Click here for additional data file

Genes (31): LST1 NCKIPSD NEUROG1 NFYA NLRP3 NPR2 NR0B1 P2RY4 PBX3 PDGFA PEX13 PHB1 PPARGC1B PRKCB PRMT7 PTPA RAF1 RET RPE65 RUNX1 RUVBL1 SMAD3 SMC1A SUMO1 TAL1 TNFRSF8 TPPP TXK ZNF136 ZNF174 ZNF254
Column: pone.0123047.s004.xlsx-Table_S3_C5_BP_trt_5_-_trt_0-Unnamed_455
Caption: Romer Biological Process gene set analysis comparing 5 mg/kg morphine (trt5) to control (trt0).(XLSX)  Click here for additional data file

Genes (31): LY6H NECAP2 NF2 NFYB NME1 NPY NR0B2 P2RY6 PBX4 PDPN PEX14 PHF12 PPIE PPT1 PRKCD PRMT8 RAG1 RHOB RPGR RUNX3 RXRA SMAD4 SMUG1 SUPT3H TBC1D8 TNIP1 TRNT1 TYK2 ZNF143 ZNF177 ZNF263
Column: pone.0123047.s004.xlsx-Table_S3_C5_BP_trt_5_-_trt_0-Unnamed_456
Caption: Romer Biological Process gene set analysis comparing 5 mg/kg morphine (trt5) to control (trt0).(XLSX)  Click here for additional data file

Genes (31): FYRD1 LYN NEFL NFAM1 NFYC NME2 NPY1R NR1D2 PAG1 PCBD2 PEX16 PGF PHF21A PQBP1 PRDM1 PRKCE PRP4K RASA1 RNH1 RRH RUVBL1 RYBP SMARCA1 SNN SUPT4H1 TRAK1 TSC1 UBB ZNF146 ZNF189 ZNF274
Column: pone.0123047.s004.xlsx-Table_S3_C5_BP_trt_5_-_trt_0-Unnamed_457
Caption: Romer Biological Process gene set analysis comparing 5 mg/kg morphine (trt5) to control (trt0).(XLSX)  Click here for additional data file

Genes (31): FASTKD4 MAB21L2 NF1 NFATC1 NKRF NME3 NPY2R NR2C2 PAK1 PCGF6 PEX19 PHF5A PIAS4 PRDM1 PRDX2 PRKCG PRSS3 RELA ROBO2 RS1 RXRA SAP18 SMARCA2 SOD1 SUPT5H TRNAU1AP TSPO UBE2C ZNF148 ZNF202 ZNF281
Column: pone.0123047.s004.xlsx-Table_S3_C5_BP_trt_5_-_trt_0-Unnamed_458
Caption: Romer Biological Process gene set analysis comparing 5 mg/kg morphine (trt5) to control (trt0).(XLSX)  Click here for additional data file

Genes (31): MAFB NFAT5 NFATC2 NKX2-5 NOD1 NPY5R NR2E3 PARD3 PDCD4 PEX26 PIK3R2 PLAGL1 PRDX3 PRG3 PRKCH PSEN1 RHOB ROBO4 RTP3 RYBP SCAP SMARCA5 SOD2 TADA3 TBX2 TSC1 TSSK6 UBE2D1 ZBTB18 ZNF157 ZNF282
Column: pone.0123047.s004.xlsx-Table_S3_C5_BP_trt_5_-_trt_0-Unnamed_459
Caption: Romer Biological Process gene set analysis comparing 5 mg/kg morphine (trt5) to control (trt0).(XLSX)  Click here for additional data file

Genes (31): MAL NFATC3 NFKBIE NLRC3 NOD2 NR2F2 NRTN PARK7 PER1 PEX3 PIM1 PLEKHG5 PREB PRKCG PRKCI PSEN2 RHOT1 RORB RTP4 SAP18 SCRT1 SMARCAD1 SPDYA TAF1L TBX3 TSFM TTK UBE2E1 ZNF174 ZNF254 ZNF345
Column: pone.0123047.s004.xlsx-Table_S3_C5_BP_trt_5_-_trt_0-Unnamed_460
Caption: Romer Biological Process gene set analysis comparing 5 mg/kg morphine (trt5) to control (trt0).(XLSX)  Click here for additional data file

Genes (30): MAML3 NFE2 NFKBIL1 NLRP12 NOL8 NR3C1 NTRK1 PCBP4 PEX14 PEX6 PKHD1 PLG PRG3 PRKCZ PSENEN RHOT2 RPS19 RYR1 SCAP SHOX SMARCAL1 SPRR3 TAF6L TBX5 TSPAN7 TTN UBE2E2 ZNF177 ZNF281 ZNF35
Column: pone.0123047.s004.xlsx-Table_S3_C5_BP_trt_5_-_trt_0-Unnamed_461
Caption: Romer Biological Process gene set analysis comparing 5 mg/kg morphine (trt5) to control (trt0).(XLSX)  Click here for additional data file

Genes (31): MAP1S NFKB2 NLGN1 NLRP3 NOP2 NR5A1 NTRK2 PDIA2 PEX7 PFDN5 PLAGL1 PLK2 PRKAR1A PRKD1 PRKRA PTCH1 RIPK1 RPS6KA3 RYR2 SCRT1 SIN3A SMARCB1 SQSTM1 TAF8 TCF19 TSPAN8 TUBE1 UBE2N ZNF189 ZNF345 ZNF350
Column: pone.0123047.s004.xlsx-Table_S3_C5_BP_trt_5_-_trt_0-Unnamed_462
Caption: Romer Biological Process gene set analysis comparing 5 mg/kg morphine (trt5) to control (trt0).(XLSX)  Click here for additional data file

Genes (30): MAP4K1 NFX1 NLRC4 NME2 NOTCH2 NR5A2 NTRK3 PDK1 PGAP1 PHB1 PLG PMAIP1 PRKCQ PRKD3 PTEN RIPK3 RTN4RL1 SAG SHOX SIRT1 SMARCC1 SREBF1 TARBP1 TCFL5 THAP12 TSPO TUBG1 UBE2V1 ZNF202 ZNF354A
Column: pone.0123047.s004.xlsx-Table_S3_C5_BP_trt_5_-_trt_0-Unnamed_463
Caption: Romer Biological Process gene set analysis comparing 5 mg/kg morphine (trt5) to control (trt0).(XLSX)  Click here for additional data file

Genes (29): GFUS MAP4K2 NFYA NLRP12 NOD2 NOTCH4 NR6A1 NTSR1 PDPK1 PHF12 PI4KB PML PRKDC PROC PRPF6 PTK2B RND1 RTN4RL2 SCN10A SIN3A SIRT4 SMARCC2 SRXN1 TARBP2 TCIRG1 TUBGCP2 UBE2V2 ZBTB18 ZNF367
Column: pone.0123047.s004.xlsx-Table_S3_C5_BP_trt_5_-_trt_0-Unnamed_464
Caption: Romer Biological Process gene set analysis comparing 5 mg/kg morphine (trt5) to control (trt0).(XLSX)  Click here for additional data file

Genes (31): CRIPTO MAPK12 NFYB NLRP2 NOTCH2 NPAS2 NRF1 NUP62 PHF21A PIAS1 PICALM POU1F1 POU3F2 PRKG1 PROK2 PSMG4 PTK6 RNF7 RUNX1 SCN1B SIRT1 SIRT5 SMARCD1 STIP1 TBX10 TUBGCP5 TUFM UBE3C ZNF254 ZNF396 ZNF593
Column: pone.0123047.s004.xlsx-Table_S3_C5_BP_trt_5_-_trt_0-Unnamed_465
Caption: Romer Biological Process gene set analysis comparing 5 mg/kg morphine (trt5) to control (trt0).(XLSX)  Click here for additional data file

Genes (30): HACD1 MAPT NFYC NLRP3 NOTCH4 NPM2 NRIP1 NUP85 PHF5A PICK1 POU2F1 PPARA PRKG2 PSEN1 PTF1A ROBO1 RUNX2 SCN2B SIRT4 SKIL SMARCD2 STK25 TBX19 TFDP1 TUBGCP6 TUSC3 UBE4B ZNF263 ZNF45 ZNF76
Column: pone.0123047.s004.xlsx-Table_S3_C5_BP_trt_5_-_trt_0-Unnamed_466
Caption: Romer Biological Process gene set analysis comparing 5 mg/kg morphine (trt5) to control (trt0).(XLSX)  Click here for additional data file

Genes (30): MARK4 NKRF NMUR1 NPAS2 NPTN NRL OPN1MW PIAS4 PIGU PKD2 POU4F2 PPARG PRKX PTEN PTPN12 PYCARD ROBO2 S100A7 SCN4A SIRT5 SLA2 SMARCD3 SUMO1 TBX2 TGFA TYMP TYMS UBQLN3 ZNF274 ZNF593
Column: pone.0123047.s004.xlsx-Table_S3_C5_BP_trt_5_-_trt_0-Unnamed_467
Caption: Romer Biological Process gene set analysis comparing 5 mg/kg morphine (trt5) to control (trt0).(XLSX)  Click here for additional data file

Genes (29): MATK NKX2-5 NMUR2 NPC2 NPY NSD1 OPN3 PIK3CB PIR PKD2L1 PPARD PPARGC1A PTHLH PTPN13 PYDC1 RORB SART1 SCN5A SKIL SLC2A4RG SMARCE1 TACR1 TBX21 TGFB1I1 TYR UBE2N UCHL1 ZNF281 ZNF74
Column: pone.0123047.s004.xlsx-Table_S3_C5_BP_trt_5_-_trt_0-Unnamed_468
Caption: Romer Biological Process gene set analysis comparing 5 mg/kg morphine (trt5) to control (trt0).(XLSX)  Click here for additional data file

Genes (30): MATN3 NLRC3 NNT NPM1 NRIP1 NSUN2 OPRD1 PIKFYVE PITX2 PKDREJ PPARGC1B PPM1D PRMT1 PTPN14 PTPRC RARB RPS3A SCEL SCN7A SLA2 SMAD2 SNAI2 TAOK2 TBX22 TGFB2 UAP1 UHMK1 UXT ZNF282 ZNF76
Column: pone.0123047.s004.xlsx-Table_S3_C5_BP_trt_5_-_trt_0-Unnamed_469
Caption: Romer Biological Process gene set analysis comparing 5 mg/kg morphine (trt5) to control (trt0).(XLSX)  Click here for additional data file

Genes (30): MBNL1 NLRP12 NOD2 NR0B1 NRP1 NUDT21 OPRK1 PINK1 PLAGL1 PLIN3 PPM1A PPM1G PRMT2 PTPN18 QSOX1 RB1 RRAGA SCG2 SCNN1A SLC2A4RG SMAD3 SNF8 TBX3 TDG TGFBI UCN2 UHRF2 VCX ZNF345 ZNHIT3
Column: pone.0123047.s004.xlsx-Table_S3_C5_BP_trt_5_-_trt_0-Unnamed_470
Caption: Romer Biological Process gene set analysis comparing 5 mg/kg morphine (trt5) to control (trt0).(XLSX)  Click here for additional data file

Genes (28): MBP NLRP3 NOP58 NR0B2 NSD1 NUFIP1 OPRL1 PKN1 PLN PMF1 PPP1R13B PRMT5 PTPN2 RAC1 RBAK RTKN SCIN SCNN1B SMAD2 SMAD4 SNW1 TBX5 TFPI TGFBR1 UGCG ULK1 VIL1 ZNF35
Column: pone.0123047.s004.xlsx-Table_S3_C5_BP_trt_5_-_trt_0-Unnamed_471
Caption: Romer Biological Process gene set analysis comparing 5 mg/kg morphine (trt5) to control (trt0).(XLSX)  Click here for additional data file

Genes (29): MDGA1 NME2 NOX1 NR1D2 NUDT2 OPRM1 ORC2 PLCB2 PLP2 PML PPP1R15A PPP2CA PRMT7 PTPN21 RAD17 RBBP8 RTN1 SCNN1G SECTM1 SMAD3 SMARCA1 SNX6 TCEAL1 TGFB1 TGFBR2 UGDH USP33 VPS4B ZNF350
Column: pone.0123047.s004.xlsx-Table_S3_C5_BP_trt_5_-_trt_0-Unnamed_472
Caption: Romer Biological Process gene set analysis comparing 5 mg/kg morphine (trt5) to control (trt0).(XLSX)  Click here for additional data file

Genes (29): ELOC MDGA2 NOD2 NPC1 NR1H2 NUFIP1 OR10J1 PA2G4 PLCE1 POLR1C PPARA PPP1R9B PPP2R1A PRMT8 PTPN22 RAD9A RBFOX2 RTN4 SCTR SERPINF1 SMAD4 SMARCA2 SOD2 TGFB2 THPO UMPS USP7 WASF1 ZNF354A
Column: pone.0123047.s004.xlsx-Table_S3_C5_BP_trt_5_-_trt_0-Unnamed_473
Caption: Romer Biological Process gene set analysis comparing 5 mg/kg morphine (trt5) to control (trt0).(XLSX)  Click here for additional data file

Genes (28): ELOA MDK NOTCH2 NPC1L1 NR1I2 NUP62 OR1D2 PABPC1 PLCH1 POLR1E PPARD PPP2R3B PRP4K PTPA PTPN3 RARRES1 RBM14 RTN4RL1 SFTPB SMARCA1 SMARCA5 SOX12 THBD TIMELESS UPF1 UST WASF2 ZNF367
Column: pone.0123047.s004.xlsx-Table_S3_C5_BP_trt_5_-_trt_0-Unnamed_474
Caption: Romer Biological Process gene set analysis comparing 5 mg/kg morphine (trt5) to control (trt0).(XLSX)  Click here for additional data file

Genes (29): MEA1 NOTCH4 NPC2 NR2C2 NUSAP1 OR1D4 PABPC4 PLAAT4 PLCL1 POLR2B PPBP PPP5C PRSS3 PTPA PTPN4 RBPJ RTN4RL2 SERPING1 SFTPD SMARCA2 SMARCAL1 SOX18 TCF12 TIMP1 TMPRSS6 UROS VCPIP1 WASF3 ZNF396
Column: pone.0123047.s004.xlsx-Table_S3_C5_BP_trt_5_-_trt_0-Unnamed_475
Caption: Romer Biological Process gene set analysis comparing 5 mg/kg morphine (trt5) to control (trt0).(XLSX)  Click here for additional data file

Genes (28): MEF2A NPAS2 NPHP1 NR2F2 OR1D5 ORAI1 PAIP1 PLD1 POLR2C PPIH PPT1 PSEN1 PTPN5 RASA1 RELA RUNX3 SFRP5 SGCA SMARCA5 SMARCB1 SOX21 TCF15 TIPIN TNFAIP6 VHL WARS1 WASL ZNF45
Column: pone.0123047.s004.xlsx-Table_S3_C5_BP_trt_5_-_trt_0-Unnamed_476
Caption: Romer Biological Process gene set analysis comparing 5 mg/kg morphine (trt5) to control (trt0).(XLSX)  Click here for additional data file

Genes (29): MEF2B NPC2 NPHS1 NR5A1 OSMR PARN PAX8 PLD2 POLR2D PPP1R10 PRDM1 PRG3 PSEN2 PTPN6 RASSF1 REST S100A4 SGCA SGCB SMARCAL1 SMARCC1 SOX30 TCF19 TM4SF4 TNFRSF1A VRK1 WBP2NL XYLT1 ZNF593
Column: pone.0123047.s004.xlsx-Table_S3_C5_BP_trt_5_-_trt_0-Unnamed_477
Caption: Romer Biological Process gene set analysis comparing 5 mg/kg morphine (trt5) to control (trt0).(XLSX)  Click here for additional data file

Genes (29): MEF2C NPHS2 NPM1 NR6A1 NSD3 OTX2 PARP1 PCBD2 PLEKHG5 POLR2E PPT1 PRDX2 PRKCA PSENEN PTPN7 RB1 RFX3 S100B SGCD SHROOM4 SMARCB1 SMARCC2 SP1 TCF25 TNFRSF11A TNIK VRK2 YARS1 ZNF74
Column: pone.0123047.s004.xlsx-Table_S3_C5_BP_trt_5_-_trt_0-Unnamed_478
Caption: Romer Biological Process gene set analysis comparing 5 mg/kg morphine (trt5) to control (trt0).(XLSX)  Click here for additional data file

Genes (29): MEF2D NPM1 NR0B1 NRF1 NSD3 OXGR1 PATZ1 PCBP4 PLK2 POLR2F PRAF2 PRG3 PRKCE PTCH1 PTPN9 RBBP4 RGMB SAP30BP SGCE SIX3 SMARCC1 SMARCD1 SP100 TCF3 TNFRSF17 TNP1 WIPF1 YBX2 ZNF76
Column: pone.0123047.s004.xlsx-Table_S3_C5_BP_trt_5_-_trt_0-Unnamed_479
Caption: Romer Biological Process gene set analysis comparing 5 mg/kg morphine (trt5) to control (trt0).(XLSX)  Click here for additional data file

Genes (27): MEPE NPPB NR0B2 NRG1 P2RY1 PAWR PCSK9 PMAIP1 POLR2G PRKCG PRKCI PTEN PTPRB RBFOX2 RIPPLY1 SCG2 SGCG SIX6 SMARCC2 SMARCD2 SP2 TCF4 TNFRSF8 TOPORS WNK1 YKT6 ZNHIT3
Column: pone.0123047.s004.xlsx-Table_S3_C5_BP_trt_5_-_trt_0-Unnamed_480
Caption: Romer Biological Process gene set analysis comparing 5 mg/kg morphine (trt5) to control (trt0).(XLSX)  Click here for additional data file

Genes (27): MEST NPR1 NR1D2 NRIP1 P2RY11 PAX1 PDCD5 PML POLR2H PRKCZ PRPF6 PSAP PTK2B PTPRC RBPJ RNF14 SCIN SHH SLC1A1 SMARCD1 SMARCD3 SP3 TCF7 TNFRSF9 TOR1A WNK2 ZW10
Column: pone.0123047.s004.xlsx-Table_S3_C5_BP_trt_5_-_trt_0-Unnamed_481
Caption: Romer Biological Process gene set analysis comparing 5 mg/kg morphine (trt5) to control (trt0).(XLSX)  Click here for additional data file

Paper: PMC4386824 (part 32 of 41)
